Paper: PMC6704705
Source: Rummagene, which extracts columns of genes from supplementary tables. Genes are given as human symbols even where the study used another organism, and not in the table's order.

Column: 12864_2019_6038_MOESM1_ESM.xlsx-Supplementary_Table_Legends-Table
Caption: The five genes selected here belong to the phenylpropanoid pathway that represents the active (H4K**1**)  Tables S1-S37. Supplementary tables with legends in the first sheet called “Supplementary Table Legends”. (XLSX 479 kb)
Genes (19): RPS24 RPS28 FAU RPS15 RPS29 RPS20 RPS17 RPS27 RPS26 RPS25 RPS5 PSMD1 RPS16 HTR1E RPS19 RPS21 RPS23 RPS18 RPS13
